Paper: PMC2790807
Gene lists read by software from the paper's tables and supplementary files (Rummagene). Names were converted to human gene symbols, whatever the organism studied; row order is not kept.

Column: v1.xml-TABLE_1-Abbreviated_gene_name
Genes (7): CXCL1, CXCL2, CXCL8, IL11, IL24, IL6, TGFB2
